Paper: PMC9445070
Gene lists read by software from the paper's tables and supplementary files (Rummagene). Names were converted to human gene symbols, whatever the organism studied; row order is not kept.

Column: 41419_2022_5219_MOESM7_ESM.xlsx-E3_ligases_related_to_PAX5-Unnamed_1
Caption: We observed the overexpression of NTRK2-243aa attenuated the half-life of wild-type PAX5 protein (Fig. **6**)  Supplementary file 6
Genes (10): SYVN1, RBX1, ZMIZ1, ARIH2, MYCBP2, UHRF2, MNAT1, PRKN, ZMYND11, LITAF

Column: 41419_2022_5219_MOESM6_ESM.xlsx-Venn_diagram_of_genes_related-Venn_diagram_of_genes_related_to_HK2_and_PKM_Pearson_correlation_coefficient_0_55_and_Spearman_correlation_coefficient_0_55
Caption: 231 genes related to PKM and 20 genes potentially correlated with both (Supplementary File **5**)  Supplementary file 5
Genes (812): LAIR1, CACNA2D4, VAMP3, NAIP, SERPINA3, LYN, APOBEC3C, PLVAP, LTBR, MILR1, TNFRSF11A, STXBP2, SHMT1, NDC1, SLAMF8, C1QA, IFT25, SIPA1, STK3, TMOD3, PARVG, SERPINB8, SRPX2, TLR8, ZMPSTE24, INPP5D, CTSZ, TBX19, TUBB6, AIF1, GDAP2, FUCA1, PLCG2, SPI1, IFNLR1, CAST, GNGT2, SH2B3, SYK, GNL2, CARD8, PYGL, SERPINA1, HSPA6, KYNU, MAP7D3, ITPRIPL2, ARPC5, PLSCR1, HLA-DMA, RHOH, TMED5, HLA-DPA1, CIITA, RGS1, GNA15, NPC2, INPP5B, TNFAIP8, BIN2, PHTF1, PICALM, ZDHHC18, ACAA2, MRC2, PTPN7, MYL12A, HECTD3, SCIMP, FGL2, KCNK13, NEDD1, MYO1F, FBXO42, ITPKC, GLA, NUCB1, C2, TBC1D1, NUAK2, ELF4, ADAMTSL4, CEBPD, WLS, SLC66A1, SMIM3, HCK, ZC3H12A, LPCAT2, NIBAN1, HLA-DOA, HILPDA, HCST, POP4, FPR1, MS4A7, A2M, CAPZA1, MNDA, IL4I1, RGS18, PI4K2B, LY86, IQGAP1, VAMP8, STEAP3, TAF13, ARHGAP15, SLC2A5, FLNC, RREB1, IL1RN, OLR1, ELK3, BCL2L12, ITGB3, IL12RB1, OSCAR, REST, CD4, GLIPR1, COLGALT1, CD58, PDPN, HHEX, CCR1, B4GALT1, SAMD9L, TYROBP, PLIN2, OLFML3, RBM47, MOB3C, ATL3, GPR132, PIK3AP1, ADAP2, SPOCD1, ZNRF2, SLC39A1, PTPRC, CNN3, LILRA2, PPP1R3B, SERBP1, DRAM2, WDR77, NUDT19, SQOR, ZNF816, NOD1, TMEM106A, LACTB, SERTAD3, MR1, BTK, CYTL1, DENND1C, FYCO1, SLC71A1, SOAT1, GNS, MAGT1, CD86, ANO6, MAN2B1, ENO1, CCR5, PTGER4, ACTB, STAB1, RAB32, PRICKLE3, H2BC12, CEPT1, STK40, GIMAP2, JPT2, MARVELD1, FHL3, RAB20, PTPN6, CEBPG, CXCR4, DOK3, CYFIP1, SAP30, DCTD, PGAP6, TASL, APOBEC3F, CD163, RBMS1, RAB27A, RPN2, GPSM3, SIGLEC7, VIM, NUP62, MOB1A, BTN2A2, TMEM69, IL13RA1, ARHGAP18, CLIC1, TMEM234, LPAR6, GNG5, LSM14A, SNX20, LHFPL2, RAB33B, TREM1, TXNDC12, GNAI3, CDCP1, PRMT6, SIGLEC10, SASH3, CREB3L2, MMP14, RIOX2, CD74, HAS2, TRIM38, ST14, MOV10, TMEM107, PTP4A2, FBP1, CD226, PLBD1, TMSB4X, MSR1, TTC38, PHACTR4, TRAPPC3, FAM177B, CSF1, PLAU, VSIG4, CTSS, S100A10, C1RL, TGIF1, VASP, ZNF217, ALPK1, APOBR, TNFRSF12A, SIRPB2, GALM, CSDE1, RNF149, ICMT, ARHGAP4, HDAC1, CLEC5A, NCKAP1L, PCED1B, PSTPIP2, HAVCR2, LCP2, STMP1, SLC2A10, DEF6, TNC, SERPINB6, PTPN2, TRPV2, TAF12, HACD4, NLRC4, SFT2D2, SERPINE1, NAGA, FLII, MAP4K1, DAPP1, LAP3, CTNNA1, WDR1, SYTL3, CD53, SP140L, ANXA2, HPS3, TIPE2, FNBP1L, WAS, IL16, TRIP6, SLC15A3, ABHD15, NFAM1, CDK2, ADPRH, DOCK8, SUSD6, CD276, ST8SIA4, WIPI1, SAT1, FCGR2A, TYMP, WASF2, EMILIN1, STX11, FCER1G, SLC25A24, CASP4, TPST1, PPCS, SPP1, HFE, RPS6KA1, TLR2, PAFAH2, SF3A3, SNRNP40, PABPC4, OSBPL9, PDIA5, TNFSF8, SNX9, P3H2, GPR34, PRXL2C, NECAP2, SIGLEC14, FUT4, SH3TC1, FAM20C, GBE1, SLC15A4, STK38, SKAP2, LGALS9, TREML1, P2RX4, FAM114A1, FTL, COL8A2, VAV1, CAPG, TLR1, EFNA4, SNX7, PHC2, HLA-DMB, CELSR1, FCGBP, PLXDC2, DENND2D, SNAP23, TMEM167B, RHOA, NFATC2, MUL1, C1QC, CALD1, SLC37A2, CTBS, AKIRIN1, C1R, TLR3, TCIRG1, EVI2B, TBXAS1, TMEM59, IL17RA, RIT1, CLCF1, ITGB1, ZFP36L2, TOR4A, KIAA2013, MYD88, ECM2, SLC7A7, MGAT1, TMEM35B, ARHGDIB, CSF1R, PTAFR, HCLS1, ARL11, CXCL16, RIOK3, RAB8A, CLEC18B, FCGR2C, MIS18BP1, SAMSN1, LILRB3, BCL10, LPAR5, DAP, STAT5A, SERPINH1, NCF2, RGS16, C3AR1, SLC11A1, GPR65, FCGR3A, DSE, ICAM1, CABP4, GLB1L, GBP1, NFIL3, YTHDF2, TMEM50A, SOD2, LCP1, ERI1, CD302, RPF1, TRNAU1AP, P2RY6, ANXA5, RNASET2, SELENON, GPX7, PNRC2, RNF19B, CC2D1B, MYOF, DDX20, ITGB2, ZNF436, RUNX2, IGFBP5, IRAK1, CHSY1, CCDC200, ABI3, RNPEP, ADAM28, GAL3ST4, MKNK1, IFI16, DTX2, IL18, CMTM7, KLF6, FAM111A, TSPO, NADK, SP140, ERMAP, AGTRAP, SLC4A2, CD2AP, CD300A, SRGN, CD99, CD44, TMIGD3, GYS1, RNASE2, THEMIS2, CEP112, MYO1G, GNG12, IFT56, ADGRE2, RTCA, TNFAIP3, FCGR1A, SH3GLB1, SCMH1, ANTXR2, TMEM214, C16orf54, FPGT, GSAP, ASAP3, CD37, ARHGAP30, SHKBP1, DNAI4, PLEKHA4, RGS19, ARID5A, RHOQ, LEPROT, DOCK2, SERPINB1, PLA2G15, ZBTB42, ARHGAP25, HLA-DRA, MFSD1, SH3PXD2B, S100A11, TLR5, CMTM6, DDOST, ZSCAN22, REEP4, LRRC42, RAB38, ALOX5AP, WDFY4, RER1, TMEM147, CEP89, S1PR3, RIPK1, TMEM52B, C1orf162, GLIS3, MLKL, LOXL3, SIGLEC9, PKN2, BST1, MBD2, MYCBP, GAB3, DPYD, PLAUR, PIK3CG, SLC2A9, CPT2, CCDC18, FZD5, CYTH4, PEPD, RAC2, FNDC3B, RASGRP4, PTPN22, ABCC3, CASP8, ARHGAP9, FHOD1, MAGOH, CAPZB, SCIN, SYDE1, SPINT1, NMI, FERMT3, PLOD1, GBP2, TMEM119, TGFBR2, IKZF1, FRRS1, RRAGC, NMNAT1, PLOD2, TFEC, LPXN, GBGT1, LITAF, GLRX, ANG, BACE2, ETV6, FZD7, KCNE3, TREM2, EMP1, SLC17A9, CSF3R, PIK3R6, FLNA, KDELR2, SPN, PLP2, TRAF3IP3, TGFBR1, SLC8B1, CEBPA, WWTR1, TMEM185B, LOXL2, VCL, NFE2L3, GPR160, SLC66A3, UCP2, SH3BGRL3, EYA3, CASP1, KIAA0040, TMEM165, NFKB1, HMOX1, LATS2, LRRC41, TMEM255B, DOCK7, TMC8, ZBTB7B, PLIN3, IL10RA, PHF13, RAP1A, GTF2B, TGFB1, DNAAF5, PPM1M, CAP1, PTPN12, ITGB5, CASP6, BCL2A1, PDIA4, ITGB4, OSMR, CTSC, POGLUT3, PLEK, ZDHHC12, PLXND1, CSF2RB, TMEM248, MAPKAPK3, SCP2, PLEKHO2, IL4R, PHEX, RUNX1, FEM1C, H6PD, ZFP36L1, GMFG, ECE1, APOC2, LOX, PSMC2, IRAK4, CARD19, CD180, GPR84, TNFRSF1B, PTGS1, ARPC1B, CASP5, MSN, LILRA1, CD84, RASAL3, RNF135, IFNGR2, CDC42, CD14, MYO7A, LILRB1, SEC22B, GPR183, NRDC, C1orf174, SP100, CD164, FES, BTBD19, IRF5, NCF1, MIER1, APOBEC3G, RAP1B, STAT3, TNIP1, MICB, PALLD, PLK3, TGFB2, LILRB4, PLEKHF2, RNASE3, TWSG1, PLB1, MUC1, C5AR1, C3, PARP9, CD33, IFI30, CRYZ, ATG4A, B3GNT5, RELB, BCL3, CHI3L2, DHDDS, SERPINB9, CGAS, EMB, SLC43A3, PSMB2, SZRD1, OLFML2B, TMEM109, GCLM, DHRS3, ETHE1, TRIP10, TUBA1C, FAH, SPATS2L, TNFRSF1A, SLC30A7, ESYT1, APBB1IP, HS2ST1, TENT5A, SELENOF, GALNT2, DPH3, KDELR1, SLC35D1, HMGCL, C1QB, CYBA, ADPGK, RIPK3, SYNGR2, RCSD1, DCLRE1B, TRAM1, LAT2, SLC1A5, RHBDF2, FN1, NRAS, RAP2B, CD300C, PIK3R5, ITPRIP, SLAIN2, SLC10A3, CYTIP, CLIC4, SPMIP4, GEM, DENND3, ADAM9, CERS2, FCGRT, ALOX5, JUN, ARHGAP45, ADA2, RNASE6, S100PBP, RAB42, RHOC, SLA, LAMB2, NEK6, CD69, CISH, NCF4, TCAF2, FYB1, ITGAL, CLEC7A, ZNF28, SWAP70, FSTL1, SNIP1, ZNF761, CTSB, KCNQ1, WARS2, AK2, SDF4, LRRC25, TLR7, ACTR3, C8orf88, LIMS1, CPED1, AIDA, GAPT, TTC7A, PILRA, TLR6, UNC93B1, NFATC1, GPBP1L1, HLA-DRB1, DNALI1, ADPRS, TXLNA, CTTNBP2NL, DR1, PRKCD, TTF2, PROSER3, ITGAM, CYBB, CYP2S1, ZNF613, MED8, SCPEP1, PDCD1LG2, SLC16A3, MAN1C1, LSP1, LAPTM5, VCAM1, PYCARD, GLMP, RDH10, FUCA2

Column: 41419_2022_5219_MOESM6_ESM.xlsx-Venn_diagram_of_genes_related-Unnamed_1
Caption: 231 genes related to PKM and 20 genes potentially correlated with both (Supplementary File **5**)  Supplementary file 5
Genes (196): SPRED3, GPR3, PSMA1, BCL7B, VDR, AEN, SMAGP, FKBP1A, LOXL1, MRPL15, SPAG4, SEPHS2, TMED3, AAGAB, NOCT, ADM, GAPDH, SLC9A1, TMT1B, ACE, IGFBP2, STEAP1, DHRS13, NTAN1, MAP2K3, STC1, ARL4C, PPIA, LGALS3, ASL, SHISA5, MRPL36, GPX8, IAH1, ITGB1BP1, SNUPN, CDR2, ARPC1A, PSMD8, MPZL3, TSPAN17, ITGA3, SMIM12, ATP1B3, TXNDC15, COL5A1, COL6A2, CHI3L1, MMP9, LCTL, EDEM2, TMEM70, VEGFA, NRP1, BMAL2, UGP2, ATP6AP2, EHD4, P4HB, BOLA3, MMP11, MXRA7, FGFRL1, CISD2, EMP3, ELOC, PRDX4, GLRX2, GPI, RPN1, RALB, AP2S1, TTC39A, MRPL17, SLC35C1, TWF2, IBSP, ADAM12, MGAT4B, RAB5IF, OAF, APOO, HCCS, PIGT, CNIH4, TMED9, GTF2E2, VASN, COL5A2, ALDOA, PRELID1, COL3A1, SEMA3F, VMP1, G6PD, MYL12B, SLC12A7, SPRY1, RAN, ARL1, FLOT2, ABRACL, ACTN1, MANF, CAMK1, DYNLT3, OAZ1, DPY19L1, PTPN9, PGK1, KDELR3, NIPA2, ATP1A1, CD63, HEXA, FBLN7, CD151, PDK1, CALR, PLEK2, VDAC1, UBL4A, CHID1, PPIB, PDIA6, LUM, COX5A, EMC3, PDLIM1, CA12, TSPAN4, TMEM158, PTDSS1, ACP2, EMC7, COQ10B, RIN1, NEU1, ISG20, PGAM1, COXFA4L2, PELO, OSBPL10, IMMT, POLR2L, TIGAR, TRIP4, SLC67A1, TAGLN2, SRPRB, PIGB, GDF15, LGALS1, LMAN2, NOP10, ESM1, RAMAC, BGN, TIMP1, TMEM106C, RNF14, PHLDA2, AP3S1, FBXO22, MRPS18A, FLOT1, ARF1, PSEN2, CD248, GGN, FAM3C, LAMB1, DYRK3, HEXB, SKIC8, VAV3, LDAF1, FKBP9, YIPF1, CTSA, ATP6AP1, OCIAD2, TMED2, SPON2, ALG1, YIPF5, UAP1, BCAT1, BCAP31, ULBP2, PDZD11, TPI1, SLC61A1, COPG1, DBNDD1, TIMM17A

Column: 41419_2022_5219_MOESM6_ESM.xlsx-Venn_diagram_of_genes_related-Unnamed_2
Caption: 231 genes related to PKM and 20 genes potentially correlated with both (Supplementary File **5**)  Supplementary file 5
Genes (20): PDK3, CEBPB, NFAT5, MCUB, PDIA3, GLB1, ARPC2, BACH1, FOXP3, KLF14, HSPA5, PAX5, NAMPT, ITGA5, LDHA, LAMC1, TPM3, SMS, SSR3, SHC1

Column: 41419_2022_5219_MOESM2_ESM.xlsx-Top_50_Suppressors-Top_50_Suppressors_that_Were_Expressed_in_Much_Lower_Levels_in_GBM_Tissues_of_TCGA_Database
Caption: in GBM cells, respectively, and detected lactate production and cell proliferation of these cells. **1**  Supplementary file 1
Genes (47): GLS, SNCA, MYT1L, SST, SH3GL2, SYT1, WIF1, FGF13, SNAP91, RIMS3, PKP4, HPCA, NELL1, GABRA1, SV2B, GABRA2, MBNL1, GAD2, NPTX1, CKMT1B, PRKCZ, PCLO, NEFM, NRGN, SH3GL3, HPCAL4, RGS4, GNG3, PRKCB, GNAO1, CPNE6, RUNDC3A, ARPP21, SCN3B, CRYM, VSNL1, DNM1, CDC42, KCNK1, AMPH, GABRB1, GABRA5, ETNPPL, AK5, CCK, NEFL, SLC17A7

Column: 41419_2022_5219_MOESM2_ESM.xlsx-Venn_diagram_of_suppressors-Venn_diagram_of_suppressors_that_might_be_related_to_lactate_production_and_cell_proliferation
Caption: in GBM cells, respectively, and detected lactate production and cell proliferation of these cells. **1**  Supplementary file 1
Genes (16): PRKCB, PCLO, MBNL1, NEFL, CDC42, SLC17A7, CPNE6, VSNL1, FGF13, GABRA5, SV2B, GLS, GABRA1, SH3GL2, NEFM, KCNK1

Column: 41419_2022_5219_MOESM2_ESM.xlsx-Venn_diagram_of_suppressors-Unnamed_1
Caption: in GBM cells, respectively, and detected lactate production and cell proliferation of these cells. **1**  Supplementary file 1
Genes (20): SYT1, SNAP91, GLS, GABRA1, PRKCB, MBNL1, CKMT1B, SCN3B, KCNK1, HPCAL4, RGS4, RUNDC3A, HPCA, GABRA5, CRYM, SST, CPNE6, AMPH, C2, RIMS3
